Paper: PMC3927086
Source: Rummagene, which extracts columns of genes from supplementary tables. Genes are given as human symbols even where the study used another organism, and not in the table's order.

Column: DataSheet1.XLSX-Table_2-Unnamed_1
Caption: Prioritization and scoring algorithm rules (details are given in Supplementary Table **2**)  Click here for additional data file
Genes (118): ABR, ADAM19, ADGRB3, ADGRV1, AKAP7, APBA1, ASIC2, ASTN2, BASP1, CACNA1B, CACNA2D1, CADM1, CDH12, CDH13, CDH22, CHN2, CHRM3, CNTN6, CTNNA2, DCLK1, DCLK2, DGKB, DLG2, DLG4, DPP6, DSCAML1, EBF2, EFNA5, EGLN3, EPHA4, EPHA5, ERC2, FAT4, FGF12, GABRR1, GFRA1, GRID1, GRIK1, GRIN2A, GRIN2B, GRK5, GRM7, HIP1, HTR2A, HTR5A, IGF1R, JARID2, KCNA6, KCNH5, KCNIP1, KCNIP3, KCNMA1, KDR, KLHL1, KMO, LARGE1, LGI1, LIMK1, LIN7A, LSAMP, MACF1, MAGI1, MAGI2, MAP1S, MAP2K1, MARK1, MYO16, NAV2, NELL1, NPAS3, NPY2R, NRG1, NRG3, NRP2, NSG2, NTM, NTN1, NTNG1, NTRK2, NTRK3, PAX2, PAX3, PCDH10, PCDH9, PCM1, PDE11A, PDE4D, PIK3R1, PLAGL1, PLAUR, PLCB1, PLPPR4, PPP3CA, PRKN, PTPN4, PTPRD, PTPRG, PTPRT, RARB, RBFOX1, RGS6, ROBO3, ROR1, RORA, SCN3B, SLC24A2, SLC9A9, SRGAP1, SULF2, SYT14, SYT6, TMOD2, TNC, TNIK, TRIM2, TRIM9, UGCG, UNC13C
